Paper: PMC6942666
Source: Rummagene, which extracts columns of genes from supplementary tables. Genes are given as human symbols even where the study used another organism, and not in the table's order.

Column: 12979_2019_Article_172.nxml--Markers
Caption: 28 HCs were stained using a surface staining protocol with fluorescence-conjugated antibodies against human CD8**1**  Tested surface markers and their major expressing cells in circulationCD81CD9CD29CD63CD8CD4CD56CD15CD68CD14CD19CD235aCD41aCD31CD34HLA-ABCHLA-GHLA-DRDPDQ
Genes (15): CD19, CD81, CD63, CD34, ITGB1, CD4, CD14, CD9, NCAM1, FUT4, HLA-G, PECAM1, GYPA, CD68, CD8A
